Paper: PMC11612623 (part 2 of 3)
Source: Rummagene, which extracts columns of genes from supplementary tables. Genes are given as human symbols even where the study used another organism, and not in the table's order.

Column: mcr-23-0958_supplementary_table_s3_suppst3.xlsx-Sheet1-Unnamed_1
Genes (584): ABHD11 ABHD15 ABHD3 ABHD6 ACBD7 ACSF3 ACSS2 ACYP1 ADAM11 ADAP1 ADAP2 ADM2 ADORA1 AGFG2 AIF1L ALDH1B1 ALDH1L2 ALDH2 ALDH4A1 ALDH7A1 AMACR AMY2B ANKRD34B ANKS6 ANLN AP1S2 APLN APOBEC3B ARHGAP33 ARHGEF39 ASF1B ASIC1 ASNS ASPM ASRGL1 ATAD2 ATCAY ATOH8 ATP1A3 ATP2B3 ATP5MC1 AURKA AURKB B3GAT3 B4GALNT1 BARD1 BARX1 BHLHA15 BIN1 BIRC5 BLOC1S3 BRCA1 BRCC3 BRIP1 BRME1 BUB1B C12orf75 C1QL1 C21orf58 CALM1 CALR CALU CAMK2N2 CAMKV CANX CASP7 CAVIN1 CBS CCNA2 CCNE1 CCNE2 CCNP CCSER1 CCZ1 CDC20 CDC25A CDC40 CDC45 CDC6 CDC7 CDCA3 CDCA5 CDCA8 CDH15 CDK1 CDK2 CDKN1C CDKN2C CDKN2D CDKN3 CEBPG CELF5 CENPE CENPF CENPK CENPM CENPQ CENPU CEP152 CEP55 CHAC1 CHAF1B CHAMP1 CHRM4 CHRNA2 CHST12 CHST7 CIAO2B CIP2A CKAP2 CKAP2L CKB CKS1B CKS2 CLGN CLIC4 CLSPN COL6A2 COLEC12 COTL1 CPNE2 CREG1 CROT CSPG4 CSPG5 CTSV CYB5B CYP1A2 DACT3 DBF4 DCXR DEPDC1 DEPDC1B DHCR7 DHFR DHRS2 DHTKD1 DIAPH3 DISC1 DLGAP5 DMBX1 DNAJB11 DNAJB5 DNAJC3 DNAJC9 DOCK9 DONSON DPYSL5 DTL DTYMK DUSP9 E2F1 E2F2 E2F7 E2F8 EBP ECE1 ECT2 EFHD2 EFNA2 EIF4EBP1 ELOVL2 ELOVL7 EML3 ENHO ENOX2 ENTPD2 EPB41 ERCC6L ERICH1 ERMP1 ESCO2 EZH2 FA2H FAAP24 FADS1 FADS2 FADS3 FAM114A1 FAM131C FAM222A FAM237B FAM43A FAM89A FANCA FANCD2 FANCI FAT1 FBXO5 FEN1 FGFR4 FGFRL1 FIRRM FLNC FMNL3 FN3KRP FNDC10 FOXM1 FOXRED1 FSTL3 FUOM FXYD6 FZD2 FZD6 FZD8 FZD9 GCNT1 GET1 GFPT2 GHR GINS1 GINS2 GINS3 GINS4 GLB1L2 GLIPR2 GMDS GMNN GNB5 GNG13 GNG4 GOT1 GPR153 GPR176 GPRIN1 GPRIN2 GPSM2 GSR GTSE1 H2AX H2AZ1 HAP1 HASPIN HELLS HERPUD1 HES4 HES6 HIGD1A HJURP HK2 HMMR HPS1 HSD17B7 HSPA5 HSPB8 HTRA2 HYOU1 IER5L IFI30 IFITM3 IGF1 IMPACT IMPDH1 INCENP INHBB IQGAP3 ISM2 ISOC2 JAM3 JMJD7 JRKL KCNQ2 KDELR3 KHK KIF11 KIF14 KIF18B KIF21B KIF23 KIF26A KIF4A KLF9 KLHL29 KMT5A KPNA2 KREMEN2 LAMA3 LGI2 LGI3 LIG1 LIN52 LMNB1 LRR1 LRRC3 LSS MAD2L1 MAF MAFA MAGT1 MAN2A1 MANF MAOA MASTL MCAM MCM10 MCM2 MCM3 MCM5 MCM8 MDC1 MEIS3 MELK MELTF MFAP1 MFAP3L MKI67 MMAB MMP15 MMP17 MOCS1 MPV17L2 MRS2 MSRB1 MSX1 MT1G MT1X MT2A MTCL1 MTFP1 MTFR2 MVD MYADM MYBL2 NANOS1 NANS NCAPG2 NECAB2 NEIL3 NEK2 NES NETO2 NEURL1B NFATC1 NIBAN1 NID1 NKX3-1 NME1-NME2 NOTUM NPR1 NPR3 NPTX1 NPTX2 NPTXR NRBP2 NRGN NRROS NRTN NSDHL NUDT1 NUDT8 NUSAP1 NXPE3 NXPH4 OAF OGG1 OIP5 ORC6 OSBPL3 OSBPL8 OSR2 PAQR4 PBK PBX4 PC PCNA PDE3B PDE4A PDGFA PDIA4 PDLIM1 PDLIM7 PGGHG PIF1 PIK3R2 PIK3R3 PIM1 PIMREG PKMYT1 PLA2G3 PLAUR PLCD1 PLEK2 PLEKHG2 PLGRKT PLIN5 PLK1 PLOD2 PLPP2 PLXND1 PMAIP1 PNPO POC1A POLA2 POLD1 POLQ POMGNT2 PPIF PPP1R10 PPP1R14A PRADC1 PRC1 PRIM1 PRKDC PRRT4 PRSS16 PSMC3IP PSME3 PSRC1 PSTPIP2 PTCH1 PTGDS PTGER4 PYCR1 QPCTL RAB26 RAB8B RACGAP1 RAD51 RAD51AP1 RASGRP2 RCAN1 RCN1 RCN3 RECQL REEP4 REEP6 RFC2 RFC3 RFC5 RFLNB RFX2 RGPD1 RHEBL1 RIMBP3 RIPPLY3 RMI1 RMI2 RNASEH2A RNF138 RPL39L RPS6KA1 RTKN2 RTN4R RTN4RL2 RUMY3 RUMY4 SAC3D1 SACK1D SAPCD2 SARDH SCAMP1 SCD SCML1 SDF4 SEMA3G SEPTIN4 SETD3 SFXN2 SFXN5 SGO1 SGO2 SH2D5 SHCBP1 SHD SHISA8 SHMT1 SHMT2 SKA3 SKP2 SLC16A10 SLC17A7 SLC1A4 SLC1A5 SLC22A31 SLC25A10 SLC25A23 SLC25A35 SLC2A4 SLC2A6 SLC31A1 SLC31A2 SLC35B1 SLC35D4 SLC35E4 SLC38A3 SLC45A3 SLC47A1 SLC6A9 SLC7A1 SLC7A5 SLF1 SMC2 SNCB SNRNP25 SNTA1 SOX8 SPC24 SPDL1 SPSB1 SRRM3 SRRM4 ST8SIA6 STARD4 STEAP1 STEAP3 STIL STT3B SUSD5 SYT12 TACC3 TAF4B TBC1D5 TCF15 TCF7 TEDC2 TEX30 TFRC THEM6 TICRR TIMELESS TIPE1 TK1 TLCD3B TLCD4 TLE2 TMED9 TMEM109 TMEM143 TMEM178B TMEM179 TMEM187 TMEM198 TMEM243 TMEM52 TMEM60 TMEM63C TMEM64 TMEM86A TMEM97 TNFRSF13C TOMM40 TOP2A TP53I11 TPMT TPST2 TPX2 TRAIP TRIP10 TRIP13 TRNP1 TROAP TRPV4 TSPAN4 TSPAN6 TST TUBA1B TUBB4B TUBG1 TYMS UBE2C UBE2T UGT8 USP28 UXS1 VAMP1 VWA1 WDR62 WDR76 WFS1 WNT7B XRCC2 XRCC3 YBX2 ZBTB18 ZDHHC3 ZNF141 ZNF28 ZNF367 ZNF492 ZNF503 ZNF530 ZNF789 ZNRF2 ZWINT

Column: mcr-23-0958_supplementary_table_s3_suppst3.xlsx-Sheet1-Unnamed_2
Genes (597): ABHD11 ABHD15 ABHD3 ABHD6 ACBD7 ACSF3 ACSS2 ACYP1 ADAM11 ADAP1 ADAP2 ADM2 ADORA1 AGFG2 AIF1L ALDH1B1 ALDH1L2 ALDH2 ALDH4A1 ALDH7A1 AMACR AMY2B ANKRD34B ANKS6 ANLN AP1S2 APLN APOBEC3B ARHGAP33 ARHGEF39 ASF1B ASIC1 ASNS ASPM ASRGL1 ATAD2 ATCAY ATOH8 ATP1A3 ATP2B3 ATP5MC1 AURKA AURKB B3GAT3 B4GALNT1 BARD1 BARX1 BHLHA15 BIN1 BIRC5 BLOC1S3 BRCA1 BRCC3 BRIP1 BRME1 BUB1B C12orf75 C1QL1 C21orf58 CALM1 CALR CALU CAMK2N2 CAMKV CANX CASP7 CAVIN1 CBS CCNA2 CCNE1 CCNE2 CCNP CCSER1 CCZ1 CDC20 CDC25A CDC40 CDC45 CDC6 CDC7 CDCA3 CDCA5 CDCA8 CDH15 CDK1 CDK2 CDKN1C CDKN2C CDKN2D CDKN3 CEBPG CELF5 CENPE CENPF CENPK CENPM CENPQ CENPU CEP152 CEP55 CHAC1 CHAF1B CHAMP1 CHRM4 CHRNA2 CHST12 CHST7 CIAO2B CIP2A CKAP2 CKAP2L CKB CKS1B CKS2 CLGN CLIC4 CLSPN COL6A2 COLEC12 COTL1 CPNE2 CREG1 CROT CSPG4 CSPG5 CTSV CYB5B CYP1A2 DACT3 DBF4 DCXR DEPDC1 DEPDC1B DERL3 DHCR7 DHFR DHRS11 DHRS2 DHTKD1 DIAPH3 DISC1 DLGAP5 DMBX1 DNAJB11 DNAJB5 DNAJC3 DNAJC9 DOCK9 DONSON DPYSL5 DTL DTYMK DUSP9 E2F1 E2F2 E2F7 E2F8 EBP ECE1 ECT2 EFHD2 EFNA2 EIF4EBP1 ELOVL2 ELOVL7 EML3 ENHO ENOX2 ENTPD2 EPB41 EPOP ERCC6L ERICH1 ERMP1 ESCO2 EZH2 FA2H FAAP24 FADS1 FADS2 FADS3 FAM114A1 FAM131C FAM222A FAM237B FAM43A FAM89A FANCA FANCD2 FANCI FAT1 FBXO5 FEN1 FGFR4 FGFRL1 FIRRM FLNC FMNL3 FN3KRP FNDC10 FOXM1 FOXRED1 FSTL3 FUOM FXYD6 FZD2 FZD6 FZD8 FZD9 GCNT1 GET1 GFPT2 GHR GINS1 GINS2 GINS3 GINS4 GLB1L2 GLIPR2 GMDS GMNN GNB5 GNG13 GNG4 GOT1 GPR153 GPR176 GPRIN1 GPRIN2 GPSM2 GSR GTSE1 H2AX H2AZ1 HAP1 HASPIN HELLS HERPUD1 HES4 HES6 HIGD1A HJURP HK2 HMMR HPS1 HSD17B7 HSPA5 HSPB8 HTRA2 HYOU1 IER5L IFI30 IFITM3 IGF1 IMPACT IMPDH1 INCENP INHBB IQGAP3 ISM2 ISOC2 JAM3 JMJD7 JRKL KCNQ2 KDELR3 KHK KIF11 KIF14 KIF18B KIF21B KIF23 KIF26A KIF4A KIFC1 KLF9 KLHL29 KMT5A KPNA2 KREMEN2 LAMA3 LGI2 LGI3 LIG1 LIN52 LMNB1 LRR1 LRRC3 LSS MAD2L1 MAF MAFA MAGT1 MAN2A1 MANF MAOA MASTL MCAM MCM10 MCM2 MCM3 MCM5 MCM8 MDC1 MEIS3 MELK MELTF METRNL MFAP1 MFAP3L MKI67 MMAB MMEL1 MMP15 MMP17 MOCS1 MPV17L MPV17L2 MRS2 MSRB1 MSX1 MT1G MT1X MT2A MTCL1 MTFP1 MTFR2 MVD MYADM MYBL2 MYO19 NANOS1 NANS NCAPG2 NECAB2 NEIL3 NEK2 NES NETO2 NEURL1B NFATC1 NIBAN1 NID1 NKX3-1 NME1-NME2 NOTUM NPR1 NPR3 NPTX1 NPTX2 NPTXR NRBP2 NRGN NRROS NRTN NSDHL NUDT1 NUDT8 NUSAP1 NXPE3 NXPH4 OAF OGG1 OIP5 ORC6 OSBPL3 OSBPL8 OSR2 PAQR4 PBK PBX4 PC PCNA PDE3B PDE4A PDGFA PDIA4 PDLIM1 PDLIM7 PGGHG PIF1 PIK3R2 PIK3R3 PIM1 PIMREG PKMYT1 PLA2G3 PLAUR PLCD1 PLEK2 PLEKHG2 PLGRKT PLIN5 PLK1 PLOD2 PLPP2 PLXND1 PMAIP1 PNPO POC1A POLA2 POLD1 POLQ POMGNT2 PPIF PPP1R10 PPP1R14A PRADC1 PRC1 PRIM1 PRKDC PRRT4 PRSS16 PRXL2B PSMC3IP PSME3 PSRC1 PSTPIP2 PTCH1 PTGDS PTGER4 PYCR1 PYCR3 QPCTL RAB26 RAB8B RACGAP1 RAD51 RAD51AP1 RASGRP2 RCAN1 RCN1 RCN3 RECQL REEP4 REEP6 RFC2 RFC3 RFC5 RFLNB RFX2 RGPD1 RHEBL1 RIMBP3 RING1 RIPPLY3 RMI1 RMI2 RNASEH2A RNF138 RPL39L RPS6KA1 RTKN2 RTN4R RTN4RL2 RUMY3 RUMY4 SAC3D1 SACK1D SAPCD2 SARDH SCAMP1 SCD SCML1 SDF4 SEMA3G SEPTIN4 SETD3 SFXN2 SFXN5 SGO1 SGO2 SH2D5 SHCBP1 SHD SHISA8 SHMT1 SHMT2 SKA3 SKP2 SLC16A10 SLC17A7 SLC1A4 SLC1A5 SLC22A31 SLC25A10 SLC25A23 SLC25A35 SLC2A4 SLC2A6 SLC31A1 SLC31A2 SLC35B1 SLC35D4 SLC35E4 SLC38A3 SLC45A3 SLC47A1 SLC6A9 SLC7A1 SLC7A5 SLF1 SMC2 SNCB SNRNP25 SNTA1 SOX8 SPC24 SPC25 SPDL1 SPSB1 SRRM3 SRRM4 ST8SIA6 STARD4 STEAP1 STEAP3 STIL STT3B SUSD5 SYT12 TACC3 TAF4B TBC1D5 TCF15 TCF19 TCF7 TEDC2 TEX30 TFRC THEM6 TICRR TIMELESS TIPE1 TK1 TLCD3B TLCD4 TLE2 TMED9 TMEM109 TMEM143 TMEM178B TMEM179 TMEM187 TMEM198 TMEM243 TMEM52 TMEM60 TMEM63C TMEM64 TMEM86A TMEM97 TNFRSF13C TOMM40 TOP2A TP53I11 TPMT TPST2 TPX2 TRAIP TRIP10 TRIP13 TRNP1 TROAP TRPV4 TSPAN4 TSPAN6 TST TUBA1B TUBB4B TUBG1 TYMS UBE2C UBE2T UGT8 USP28 UXS1 VAMP1 VWA1 WDR62 WDR76 WFS1 WNT7B XRCC2 XRCC3 YBX2 ZBTB18 ZDHHC3 ZNF141 ZNF28 ZNF367 ZNF492 ZNF503 ZNF530 ZNF789 ZNRF2 ZWINT

Column: mcr-23-0958_supplementary_table_s3_suppst3.xlsx-Sheet1-Unnamed_7
Genes (355): AADAT AAK1 ABCC1 ABHD2 ABHD3 ACADL ACBD7 ACTB ADAM7 ADAM9 ADD3 AGAP2 AGPAT5 AHNAK ALDH3A2 ANGPTL4 ANLN ANP32E AP1S3 AP3M2 APLN APOBEC3B AR ARC ARHGAP11A ARL6IP1 ARMC1 ASAH2 ASB6 ASF1B ASPH ASPM ATAD2 ATCAY ATOH8 ATP6V1C1 ATP7B BPNT2 BRIP1 BUB1 BUB1B C17orf58 C1QL1 C3orf80 C5orf34 CALU CAMK2D CAMKV CBFB CCNA2 CCNP CDC25A CDC25B CDCA4 CDCA5 CDCA8 CDK17 CENPF CEP55 CHRM1 CHRM4 CHRNA2 CIAO2A CIP2A CKAP2 CKAP2L CKAP5 CKS1B CLIP1 CNN2 COMT CREB3L1 CROT CYB5B CYP2S1 DAPL1 DAZAP2 DBF4 DENND6A DEPDC1 DEPDC1B DEPDC5 DHCR7 DHRS2 DIAPH3 DISC1 DLGAP5 DLX1 DLX2 DNA2 DNAAF5 DNAJB11 DOCK8 DPY19L3 DUSP5 E2F7 ECT2 EDEM3 EIF1AX EIF2AK3 ELFN1 ELL2 ELOVL2 EME1 ERI2 ERLIN2 ERRFI1 ESCO2 ESPL1 EVI5 F3 FADS1 FAM169A FAM8A1 FANCI FBLN1 FBXO5 FEN1 FERMT2 FKBP5 FOXM1 FRMD8 FSAF1 FYRD1 FYTTD1 GALNT7 GAS2L3 GCNT1 GDF15 GINS3 GJA1 GNG4 GP1BB GTSE1 GUCA1B GUCY1B1 HACD2 HBA1 HELLS HES7 HJURP HK2 HMGB2 HMMR HOMER2 HSPB8 ICE1 IER5L IFI30 IGF1 IQGAP3 KBTBD8 KCNQ2 KCNQ4 KIF11 KIF18B KIF23 KIF4A KIF5C KLF15 KLF9 KPNA2 KRT19 LBR LDHA LDLRAD3 LGALS3BP LIN7C LIN9 LMNB1 LPAR3 LRRC8A MAD2L1 MAF MAOA MAPK8 MARS2 MCAM MCM10 MCM2 MCM8 MDC1 MELK MFSD2A MIEF2 MKI67 MMP17 MOB4 MPV17L2 MT1E MT1G MT1X MT2A MTFP1 MTHFD2 MYADM NAMPT NCAPG2 NCAPH NDC1 NEDD4L NEK2 NEMP1 NET1 NFIB NID1 NIPA2 NKX3-1 NME1-NME2 NPR1 NPR3 NPTX1 NPTX2 NUF2 NUP107 NUP188 NUSAP1 NXPE3 ORC1 ORC6 OSBPL3 OTUD6B OTULINL P2RY1 PARPBP PBK PDLIM7 PER1 PGBD5 PHGDH PIMREG PLA2G3 PLEKHG2 PLGRKT PLK1 PLOD2 PMEPA1 PNP POLQ PPAT PPM1N PRICKLE2 PRSS23 PRUNE2 PSTPIP2 PTCH1 PTGER4 PTGES RACGAP1 RAD51AP1 RBM24 RECQL REEP6 RELL1 RELT REXO5 RFC3 RFK RGS2 RHPN2 RIBC2 RIOK3 RND3 RPS6KA5 RTEL1 RTKN2 RTN4RL2 RUMY3 RUMY4 S1PR3 SACK1D SCD SCLY SEC23A SESN3 SFN SFXN1 SGO1 SH2D5 SHCBP1 SKA1 SLC16A1 SLC16A14 SLC1A4 SLC22A31 SLC31A2 SLC35D4 SLC38A4 SLC43A1 SLC45A3 SLC47A1 SLC6A9 SLC7A5 SLCO2A1 SMC2 SMC4 SNAI2 SNCB SOX9 SPATA13 SPOCK1 SPSB1 SRP54 SRRM4 SSR1 ST8SIA6 STARD3NL STK39 STX3 STYK1 TACC3 TENT5C TGM1 TICRR TIPE1 TMCC3 TMEM178B TMEM198 TMEM63C TMEM64 TMEM97 TMPO TMPRSS2 TMT1A TMTC1 TPPP3 TPX2 TRAF1 TRIM3 TRIM35 TRIM36 TRIP13 TROAP TSKU TTK TXNDC16 UBE2C UNC13A USP28 USP43 VGF VPS35 WDHD1 WDR62 WSB2 XRCC2 YTHDF3 ZBTB16 ZDHHC3 ZMIZ1 ZNF367 ZNF530 ZNF584 ZNF789 ZNG1A

Column: mcr-23-0958_supplementary_table_s3_suppst3.xlsx-Sheet1-Unnamed_8
Genes (359): AADAT AAK1 ABCC1 ABHD2 ABHD3 ACADL ACBD7 ACTB ADAM7 ADAM9 ADD3 AGAP2 AGPAT5 AHNAK ALDH3A2 ANGPTL4 ANLN ANP32E AP1S3 AP3M2 APLN APOBEC3B AR ARC ARHGAP11A ARL6IP1 ARMC1 ASAH2 ASB6 ASF1B ASPH ASPM ATAD2 ATCAY ATOH8 ATP6V1C1 ATP7B BPNT2 BRD2 BRIP1 BUB1 BUB1B C17orf58 C1QL1 C3orf80 C5orf34 CALU CAMK2D CAMKV CBFB CCNA2 CCNP CDC25A CDC25B CDCA4 CDCA5 CDCA8 CDK17 CENPF CEP55 CHRM1 CHRM4 CHRNA2 CIAO2A CIP2A CKAP2 CKAP2L CKAP5 CKS1B CLIP1 CNN2 COMT CREB3L1 CROT CYB5B CYP2S1 DAPL1 DAZAP2 DBF4 DENND6A DEPDC1 DEPDC1B DEPDC5 DHCR7 DHRS2 DIAPH3 DISC1 DLGAP5 DLX1 DLX2 DNA2 DNAAF5 DNAJB11 DOCK8 DPY19L3 DUSP5 E2F7 ECT2 EDEM3 EIF1AX EIF2AK3 ELFN1 ELL2 ELOVL2 EME1 ERI2 ERLIN2 ERRFI1 ESCO2 ESPL1 EVI5 F3 FADS1 FAM169A FAM8A1 FANCI FBLN1 FBXO5 FEN1 FERMT2 FKBP5 FOXM1 FRMD8 FSAF1 FYRD1 FYTTD1 GALNT7 GAS2L3 GCNT1 GDF15 GINS3 GJA1 GNG4 GP1BB GTSE1 GUCA1B GUCY1B1 HACD2 HBA1 HELLS HES7 HJURP HK2 HMGB2 HMMR HOMER2 HSPB8 ICE1 IER5L IFI30 IGF1 IQGAP3 KBTBD8 KCNQ2 KCNQ4 KIF11 KIF18B KIF23 KIF4A KIF5C KIFC1 KLF15 KLF9 KPNA2 KRT19 LBR LDHA LDLRAD3 LGALS3BP LIN7C LIN9 LMNB1 LPAR3 LRRC8A MAD2L1 MAF MAOA MAPK8 MARS2 MCAM MCM10 MCM2 MCM8 MDC1 MELK MFSD2A MIEF2 MKI67 MMP17 MOB4 MPV17L2 MT1E MT1G MT1X MT2A MTFP1 MTHFD2 MYADM NAMPT NCAPG2 NCAPH NDC1 NEDD4L NEK2 NEMP1 NET1 NFIB NID1 NIPA2 NKX3-1 NME1-NME2 NPR1 NPR3 NPTX1 NPTX2 NUF2 NUP107 NUP188 NUSAP1 NXPE3 ORC1 ORC6 OSBPL3 OTUD6B OTULINL P2RY1 PARPBP PBK PDLIM7 PER1 PGBD5 PHGDH PIMREG PLA2G3 PLEKHG2 PLGRKT PLK1 PLOD2 PMEPA1 PNP POLQ PPAT PPM1N PRICKLE2 PRSS23 PRUNE2 PSTPIP2 PTCH1 PTGER4 PTGES PUF60 RACGAP1 RAD51AP1 RBM24 RECQL REEP6 RELL1 RELT REXO5 RFC3 RFK RGS2 RHPN2 RIBC2 RIOK3 RND3 RPS6KA5 RTEL1 RTKN2 RTN4RL2 RUMY3 RUMY4 S1PR3 SACK1D SCD SCLY SEC23A SESN3 SFN SFXN1 SGO1 SH2D5 SHCBP1 SKA1 SLC16A1 SLC16A14 SLC1A4 SLC22A31 SLC31A2 SLC35D4 SLC38A4 SLC43A1 SLC45A3 SLC47A1 SLC6A9 SLC7A5 SLCO2A1 SMC2 SMC4 SNAI2 SNCB SOX9 SPATA13 SPOCK1 SPSB1 SRP54 SRRM4 SSR1 ST8SIA6 STARD3NL STK39 STX3 STYK1 TACC3 TAP2 TENT5C TGM1 TICRR TIPE1 TMCC3 TMEM178B TMEM198 TMEM63C TMEM64 TMEM97 TMPO TMPRSS2 TMT1A TMTC1 TPPP3 TPX2 TRAF1 TRIM3 TRIM35 TRIM36 TRIP13 TROAP TSKU TTK TXNDC16 UBE2C UNC13A USP28 USP43 VGF VPS35 WDHD1 WDR62 WSB2 XRCC2 YTHDF3 ZBTB16 ZDHHC3 ZMIZ1 ZNF367 ZNF530 ZNF584 ZNF789 ZNG1A

Column: mcr-23-0958_supplementary_table_s3_suppst3.xlsx-Sheet1-Unnamed_20
Genes (1125): AADAT AAK1 ABCA1 ABCD1 ABHD14B ABHD15 ABTB1 ACADL ACBD4 ACBD7 ACE ACOT7 ACP3 ACSF2 ACTL10 ACTR3 ADAM15 ADAMTS1 ADAMTS3 ADCK5 ADM ADORA1 ADSS1 AGFG2 AHR AKAP12 AKAP5 AKR1A1 ALCAM ALDH1L2 ALDH3A2 ALDH6A1 ALG12 ALOX15 ALX4 AMBRA1 AMER3 AMHR2 AMIGO2 AMOTL1 AMPD2 ANG ANGPTL4 ANKIB1 ANKRD16 ANKRD52 ANTKMT ANXA1 ANXA9 AP1AR AP1S3 AP3M2 APCDD1 APLN APOD APOLD1 APPL2 AQP3 AR ARHGAP11A ARHGAP11B ARHGAP19 ARHGAP32 ARHGEF10 ARHGEF3 ARHGEF37 ARHGEF6 ARL4C ARMCX4 ARMH4 ARPC5 ASS1 ASTN2 ATAD2 ATAD5 ATCAY ATG14 ATG2A ATOH8 ATOSB ATP12A ATP1B1 ATP2B1 ATP6V0E1 ATP8A1 ATXN7L1 AUNIP AVPR1A B3GLCT B3GNT3 BAHD1 BAIAP2L2 BAMBI BARD1 BARX1 BASP1 BCL2L11 BDP1 BICD2 BICDL2 BLM BLZF1 BMP6 BOD1 BOK BORA BPNT1 BRCA1 BRCA2 BRIP1 BRIX1 BRME1 BRMS1L BSPRY BTBD9 BUB1B C18orf54 C1QL4 C1orf115 C1orf21 C2CD5 C2orf15 C5 C9orf152 C9orf40 CACFD1 CACNA1D CALCOCO1 CAMK1 CAMK2D CAMLG CASP7 CASP8AP2 CAST CBX6 CCDC120 CCDC159 CCDC177 CCDC18 CCDC186 CCDC32 CCDC71L CCDC80 CCNA2 CCNB1 CCNB2 CCNE2 CCSAP CDC20 CDC25C CDC40 CDC42 CDC42EP3 CDC6 CDC7 CDCA7 CDCA8 CDH12 CDH18 CDH23 CDH7 CDIPT CDK1 CDK17 CDK19 CDK8 CDKN1A CEMIP CEMIP2 CENPH CENPI CENPK CENPN CENPQ CENPU CEP120 CEP152 CEP295 CEP63 CEP78 CETN3 CFAP69 CFD CHFR CHRM3 CHRNA2 CHST2 CIP2A CIT CKAP2 CKAP2L CLDN11 CLDN4 CLDND1 CLGN CLIP1 CLIP2 CLN8 CLOCK CLSPN CLSTN3 CLTB CMC2 CNKSR2 CNN3 CNOT6 CNTFR CNTN3 COL14A1 COL5A2 COLGALT2 COPS6 COPS7B CORO1A COTL1 CPAP CPEB3 CRB3 CREB3L1 CREBL2 CROT CRYBG3 CRYM CTC1 CTR9 CTSO CTSV CTTNBP2 CTXN1 CUL4B CYB561D1 CYP1A1 CYP1A2 CYSTM1 DAPL1 DBN1 DCAF12 DCAF5 DCTN5 DCUN1D3 DDHD1 DDIAS DDIT4L DDN DEGS2 DEK DENND5A DEPDC1 DGKA DGUOK DHFR DHRS2 DHRS3 DLX1 DMC1 DMD DMXL2 DNA2 DNAAF10 DNAJC18 DNALI1 DNASE1 DNMT3A DOCK8 DONSON DOP1B DPYSL5 DSC2 DTD1 DUOX1 DUSP1 DUSP16 DUSP2 DUSP3 DUSP4 DYNLT1 DYRK1B E2F1 E2F2 E2F7 EBAG9 EEF1A2 EEIG1 EFEMP1 EFHD1 EFNA1 EFNA3 EFNB2 EGFR EGR1 EID1 ELAPOR1 ELF3 ELF5 ELL2 ELMO3 EME1 ENPP1 ENPP4 ENPP5 ENTPD6 EPB41 EPHB2 EPHB3 EPN3 ERBB3 ERCC6L ERGIC1 ERI2 ERO1A ESCO2 ESR1 ETNK2 EVX1 EXO1 EXOSC1 FADS1 FADS2 FAM110C FAM111A FAM120AOS FAM120C FAM162A FAM222B FAM234B FAM241A FANCB FANCD2 FANCI FANCM FAS FBLIM1 FBLN1 FBXO5 FBXW11 FEN1 FERMT3 FGFR1 FGFR3 FIRRM FKBP5 FKBP9 FMNL3 FMO4 FNIP2 FOS FOSL2 FOXD4 FOXN2 FOXO4 FOXP4 FSTL1 FXYD3 FZD2 G2E3 G3BP2 GAB2 GABARAP GABARAPL1 GABBR2 GABPB2 GADD45B GADD45G GALNT3 GATA2 GDPD1 GEN1 GHR GHRHR GINS1 GINS3 GINS4 GIPC3 GLYCTK GM2A GMIP GMPR GNA13 GNAI2 GNG4 GNPDA1 GOT1 GPAM GPC4 GPLD1 GPM6A GPR137C GPR3 GPR35 GRAMD1A GRIN3A GSN GSTT1 GYS1 H1-2 H2AC11 H2AC25 H2AC6 H2BC12 H2BC21 H3C10 H3C6 HABP4 HACD2 HAPLN3 HAS3 HASPIN HAUS3 HAUS6 HECTD1 HELLS HES7 HEXIM1 HGD HGF HID1 HIPK1 HJURP HK2 HLTF HMGB2 HMGCS2 HMMR HNRNPH3 HOMER2 HOOK1 HOPX HOXA13 HOXA4 HOXC10 HOXC12 HOXC13 HPGD HS6ST2 HSPA5 HSPB6 HSPG2 ICA1 ICAM3 ID1 IDH1 IER2 IFT25 IGF1 IKZF2 IL17RC IL17RE IL1R1 IL36RN IMMP2L INMT INPP5A INPP5B IRAK2 IRF7 IRS2 ISCA1 ITGA3 ITGA5 ITGB3BP ITPRIP IZUMO4 JADE3 JMJD7 JOSD2 JUN JUNB JUP KCNC4 KCND2 KCNJ11 KCNJ3 KCNMB4 KCTD12 KCTD9 KDM2A KDM4A KDM4D KDM6B KHNYN KIAA0232 KIF11 KIF13B KIF14 KIF15 KIF18B KIF20B KIF21B KIF24 KIF26A KIF5C KIF9 KLC3 KLF11 KLF4 KLF9 KLHL1 KLHL28 KLHL42 KLK2 KLK3 KNL1 KNSTRN KNTC1 KRT19 KRT8 LAD1 LAMA3 LANCL3 LATS2 LCLAT1 LCOR LDHD LHX9 LIG1 LIMA1 LIN52 LIN9 LIPH LLGL2 LMNB1 LMNB2 LNX1 LPAR3 LPCAT4 LPGAT1 LPL LRATD1 LRFN4 LRP10 LRP11 LRR1 LRRC3 LRRC40 LRRC56 LRRCC1 LRSAM1 LXN LYPLA2 LZTR1 MAD2L1 MAFB MAFF MAFK MAGOHB MAL2 MAML1 MAN2A2 MAN2B1 MANSC1 MAOA MAP1B MAP1LC3A MAP1S MAP2K6 MAP3K20 MAP4K2 MAPK13 MAPK15 MAPK4 MAPKAPK3 MAPRE2 MARCKS MASTL MCAM MCFD2 MCM10 MCM3 MCM4 MCM6 MCM8 MCRIP1 MEIOC MELK MESD MESP1 MEX3D MFAP3L MFSD6 MGME1 MICAL1 MIEF2 MINDY1 MIS18A MIS18BP1 MISP MKI67 MMP24 MMS22L MND1 MNT MOB1A MPHOSPH6 MPHOSPH9 MROH6 MRPL11 MSH2 MT1E MT1G MT1X MTBP MTFR1L MTHFD2 MTHFR MTSS2 MUC1 MVP MXRA8 MYBL1 MYH14 MYLK MYO1D MYO7A MYOF MYRIP NACC2 NADK NAE1 NAMPT NAPRT NCAM2 NCAPG NCAPG2 NCK2 NCMAP NCOA3 NDC1 NDC80 NDRG4 NDUFB4 NECTIN4 NEDD4L NEIL3 NEMF NEMP1 NEURL1 NFATC3 NFKBIZ NGEF NHSL3 NICOL1 NID1 NIF3L1 NKAIN1 NKPD1 NME4 NOTCH3 NOXA1 NPDC1 NPTX1 NPTX2 NR1H2 NR2C1 NRP1 NSA2 NTAN1 NUCKS1 NUDT14 NUF2 NUP155 NUP35 NUP43 NUP54 NXPE3 OGDHL OGFR ONECUT2 ORC3 OSBPL3 OSBPL5 OSGEPL1 OSGIN1 OSTC OTOP3 PABPC4 PALLD PAN3 PANX2 PARP2 PARPBP PBK PBRM1 PBXIP1 PCBP4 PCDH19 PCDH9 PCDHA10 PCDHA11 PCDHA4 PCED1B PCNA PCNP PCNX3 PDCD4 PDE4B PDK4 PDLIM2 PEG10 PELI1 PERP PEX11A PFKFB3 PGAP6 PGBD5 PHETA1 PHF12 PHLDB3 PI4K2A PIGK PIGP PIK3AP1 PIM1 PITPNM1 PKIB PKP2 PLA2G4A PLA2G4F PLA2G7 PLAAT3 PLEKHA2 PLEKHA6 PLEKHA7 PLEKHB1 PLEKHF1 PLEKHG2 PLOD2 PLPP1 PLXNA2 PLXNB3 PLXND1 PMEPA1 PMP22 PNCK PNMA2 PNPLA4 PNPLA6 PNPLA7 PNRC2 PODXL2 POGK POGLUT3 POLA1 POLA2 POLE2 POLQ POMGNT1 POU2AF3 PPDPF PPFIA2 PPP1R3B PPP2R2A PPP2R5A PPP6R3 PPWD1 PREP PREX2 PRICKLE2 PRIM1 PRIMA1 PRMT6 PROM2 PRPH PRR14 PRRG2 PRXL2B PRXL2C PSD3 PSIP1 PSMB10 PSMD5 PSMG2 PSTPIP2 PTCH1 PTDSS1 PTGFR PTGS2 PTHLH PTK2B PTMA PTPDC1 PTPRA PTPRB PTPRCAP PTPRK PTRH1 QSOX1 RAB17 RAB24 RAB25 RAB30 RAB3B RAD1 RAD51 RAD51AP1 RAD51B RAD54B RAD54L RALGAPA2 RALYL RB1 RBM11 RBMS2 RBPMS RDH5 REEP2 REEP3 REEP4 REEP6 REG4 RELB RENBP RFC3 RFC4 RFC5 RFLNB RFTN1 RGS2 RHNO1 RHOBTB2 RHOC RHOQ RHPN1 RIBC2 RIMS3 RIT1 RMI1 RMI2 RNF10 RNF11 RNF208 RNF223 RNPEPL1 RPP14 RPRD1B RPS6KB1 RRM1 RRM2 RSPH1 RTKN2 RTTN RUMY1 RUMY2 RUMY4 RUNDC3B RWDD2A RWDD2B S100A11 S100P SAMD10 SAT1 SATB1 SCAND1 SCG3 SCUBE2 SCYL2 SDC4 SEC24A SEC61B SELENOM SEMA3C SEMA3F SEMA4A SENP1 SERTAD1 SFN SFSWAP SFXN1 SGK2 SGMS2 SGO1 SGO2 SGSM3 SH2B1 SH3BGRL2 SH3GLB2 SH3PXD2B SH3RF1 SHC3 SHC4 SI SIDT2 SIGIRR SIGMAR1 SIMC1 SIX2 SKA3 SLC12A6 SLC17A5 SLC17A7 SLC22A31 SLC25A24 SLC25A29 SLC25A33 SLC25A40 SLC26A11 SLC2A12 SLC30A10 SLC31A2 SLC35A3 SLC38A4 SLC39A13 SLC40A1 SLC43A2 SLC47A1 SLC47A2 SLC5A6 SLC5A8 SLC60A1 SLC6A6 SLC75A1 SLC7A8 SLCO2A1 SLCO5A1 SLF1 SLIT1 SLITRK5 SMC1A SMC1B SMC2 SMC4 SMIM13 SMNDC1 SMPDL3A SMPDL3B SNAI2 SNX32 SOX9 SP110 SPAG5 SPATA33 SPDL1 SPEF1 SPHK2 SPMIP4 SPRY1 SPRYD3 SPSB1 SRD5A3 SRPK1 SRRM4 SS18 SSH3 SSR1 SSTR1 ST8SIA6 STAP2 STARD10 STEAP1 STEAP1B STEAP2 STIL STK26 STK39 STK40 STOM STON1 STRIP2 STX12 STXBP5 SUDS3 SULT2B1 SUZ12 SYNGR2 SYNGR3 SYNJ2BP SYT12 SYT4 SYT7 SYTL1 SYTL2 TAPT1 TARP TBC1D1 TBC1D31 TBPL1 TBX2 TCIM TDRD6 TEAD1 TET3 TEX15 TFAP4 THAP6 THBS1 TICRR TIMCC TINAGL1 TIPE1 TJP2 TJP3 TLCD3B TLE1 TLE5 TLL1 TM7SF2 TMC4 TMC6 TMCC3 TMED7 TMEM116 TMEM121B TMEM123 TMEM125 TMEM131L TMEM143 TMEM14B TMEM14C TMEM184B TMEM209 TMEM238 TMEM260 TMEM45B TMEM47 TMEM60 TMEM64 TMEM79 TMOD2 TMPO TMPRSS2 TMT1A TMTC1 TMX4 TNC TNFRSF11B TNFRSF12A TNFRSF19 TNFSF15 TNFSF9 TNK2 TOP2A TP53INP1 TP53INP2 TP73 TPD52L1 TPM4 TRADD TRANK1 TRIB1 TRIM35 TRIP13 TRMT112 TRPM4 TRPS1 TSC22D3 TSKU TSLIG1 TSPAN1 TSPAN12 TSPAN15 TSTD1 TTBK2 TTC39A TTK TTL TUFT1 TULP4 TUSC2 TXNDC16 TYMS TYRO3 UBE2C UBE2E3 UBE2T UCHL3 UHRF1 ULK1 ULK3 UNC13B UNC45A UNC5B USO1 USP28 USP31 USP7 VASH2 VASN VCF2 VGLL4 WDHD1 WDR17 WDR45 WDR76 WWP2 XPOT XRCC2 YBX3 YTHDF3 ZBTB1 ZBTB10 ZBTB16 ZBTB41 ZBTB7A ZCCHC24 ZCCHC3 ZDHHC16 ZDHHC18 ZDHHC5 ZFP36 ZFP36L1 ZFP36L2 ZFTA ZFYVE21 ZG16B ZGRF1 ZIC5 ZMIZ1 ZMYM1 ZNF217 ZNF318 ZNF326 ZNF385A ZNF385B ZNF473 ZNF480 ZNF492 ZNF519 ZNF524 ZNF704 ZNF718 ZNF789 ZNF827 ZNG1A ZRANB3 ZSWIM4 ZWINT

Column: mcr-23-0958_supplementary_table_s3_suppst3.xlsx-Sheet1-Unnamed_25
Genes (621): AADAT AAK1 ABHD15 ACADL ACBD7 ACOT7 ACSF2 ACTR3 ADAMTS3 ADORA1 ADSS1 AGFG2 AKAP12 AKAP5 ALCAM ALDH1L2 ALDH3A2 ALDH6A1 ALG12 AMBRA1 AMHR2 ANGPTL4 ANKIB1 AP1AR AP1S3 AP3M2 APLN APOD APOLD1 AR ARHGAP11A ARHGAP11B ARHGAP19 ARHGEF10 ARHGEF37 ARHGEF6 ARL4C ARMCX4 ARMH4 ARPC5 ATAD2 ATAD5 ATCAY ATG14 ATOH8 ATP12A ATP6V0E1 AUNIP AVPR1A B3GLCT BARD1 BARX1 BCL2L11 BDP1 BLM BLZF1 BMP6 BOD1 BORA BRCA1 BRCA2 BRIP1 BRIX1 BRME1 BRMS1L BUB1B C18orf54 C1QL4 C1orf21 C2CD5 C5 C9orf40 CAMK2D CASP8AP2 CAST CCDC177 CCDC18 CCDC186 CCDC71L CCNA2 CCNB1 CCNB2 CCNE2 CCSAP CDC20 CDC25C CDC40 CDC42 CDC6 CDC7 CDCA7 CDCA8 CDH23 CDK1 CDK17 CDK19 CENPH CENPI CENPK CENPN CENPQ CENPU CEP120 CEP152 CEP295 CEP63 CEP78 CETN3 CFAP69 CHRNA2 CIP2A CIT CKAP2 CKAP2L CLDND1 CLGN CLIP1 CLIP2 CLOCK CLSPN CMC2 CNKSR2 CNN3 CNOT6 CNTFR COLGALT2 COPS6 COPS7B CORO1A COTL1 CPAP CROT CRYBG3 CRYM CTR9 CTSO CTSV CUL4B DAPL1 DCAF12 DCTN5 DDIAS DEK DEPDC1 DGUOK DHFR DHRS2 DLX1 DMC1 DMD DMXL2 DNA2 DNAAF10 DNMT3A DOCK8 DONSON DPYSL5 DTD1 DUOX1 DUSP3 DYNLT1 E2F1 E2F2 E2F7 EBAG9 EFEMP1 EFHD1 EGFR ELL2 EME1 ENPP1 EPB41 EPHB2 ERCC6L ERI2 ESCO2 ESR1 ETNK2 EXO1 EXOSC1 FADS1 FADS2 FAM120AOS FAM120C FAM222B FANCB FANCD2 FANCI FANCM FAS FBLN1 FBXO5 FBXW11 FEN1 FGFR1 FIRRM FKBP5 FKBP9 FMNL3 FMO4 FOXD4 FOXN2 FSTL1 FZD2 G2E3 GABARAP GABBR2 GABPB2 GADD45B GEN1 GHR GHRHR GINS1 GINS3 GINS4 GIPC3 GM2A GMPR GNA13 GNAI2 GNG4 GNPDA1 GOT1 GPAM GPC4 GPLD1 GPM6A GPR137C GRIN3A HACD2 HAPLN3 HAS3 HASPIN HAUS3 HAUS6 HECTD1 HELLS HIPK1 HJURP HK2 HLTF HMGB2 HMMR HNRNPH3 HOMER2 HOOK1 HOPX HOXA4 HPGD HSPA5 HSPB6 ICAM3 IDH1 IFT25 IGF1 IL1R1 INMT INPP5B IRS2 ISCA1 ITGB3BP ITPRIP JADE3 KCNC4 KCNMB4 KCTD12 KCTD9 KDM4A KDM4D KIAA0232 KIF11 KIF14 KIF15 KIF18B KIF20B KIF21B KIF24 KIF26A KIF5C KLF11 KLF9 KLHL42 KLK2 KLK3 KNL1 KNSTRN KNTC1 KRT19 LAMA3 LCLAT1 LIG1 LIN52 LIN9 LMNB1 LMNB2 LPAR3 LPCAT4 LPGAT1 LPL LRP11 LRR1 LRRC3 LRRC40 LRRCC1 MAD2L1 MAFB MAGOHB MAML1 MAOA MAP1B MAP2K6 MAP3K20 MAP4K2 MARCKS MASTL MCAM MCFD2 MCM10 MCM3 MCM4 MCM6 MCM8 MEIOC MELK MFAP3L MGME1 MIEF2 MIS18A MIS18BP1 MKI67 MMS22L MND1 MOB1A MPHOSPH6 MPHOSPH9 MRPL11 MSH2 MT1E MT1G MT1X MTBP MTFR1L MTHFD2 MYBL1 MYLK MYO1D NAE1 NAMPT NCAPG NCAPG2 NDC1 NDC80 NDRG4 NEDD4L NEIL3 NEMF NEMP1 NEURL1 NFATC3 NID1 NIF3L1 NME4 NPTX1 NPTX2 NR2C1 NSA2 NTAN1 NUCKS1 NUF2 NUP155 NUP35 NUP43 NUP54 NXPE3 OGDHL ONECUT2 ORC3 OSBPL3 OSGEPL1 OSTC OTOP3 PABPC4 PALLD PARP2 PARPBP PBK PBRM1 PCDHA11 PCNA PCNP PDCD4 PDK4 PFKFB3 PGBD5 PI4K2A PIGK PIGP PIM1 PKIB PLA2G7 PLEKHF1 PLEKHG2 PLOD2 PLPP1 PLXND1 PMEPA1 PMP22 PNMA2 PNPLA4 PNRC2 POGK POGLUT3 POLA1 POLA2 POLE2 POLQ POU2AF3 PPDPF PPP6R3 PPWD1 PREP PREX2 PRICKLE2 PRIM1 PRIMA1 PRR14 PRXL2B PRXL2C PSIP1 PSMD5 PSMG2 PSTPIP2 PTCH1 PTDSS1 PTK2B PTMA PTPDC1 PTPRA PTPRB RAD1 RAD51 RAD51AP1 RAD51B RAD54B RAD54L RB1 REEP3 REEP4 REEP6 RFC3 RFC4 RFC5 RFLNB RGS2 RHNO1 RHOBTB2 RHOQ RIBC2 RIMS3 RMI1 RMI2 RNF10 RPP14 RPRD1B RPS6KB1 RRM1 RRM2 RTKN2 RTTN RUMY1 RUMY2 RUMY4 RWDD2B SCG3 SCYL2 SEC24A SEC61B SEMA4A SENP1 SFN SFSWAP SFXN1 SGMS2 SGO1 SGO2 SH3PXD2B SHC3 SIGMAR1 SIMC1 SKA3 SLC17A7 SLC22A31 SLC25A24 SLC25A33 SLC25A40 SLC2A12 SLC31A2 SLC35A3 SLC38A4 SLC47A1 SLC47A2 SLCO2A1 SLF1 SMC1A SMC1B SMC2 SMC4 SMIM13 SMNDC1 SMPDL3A SNAI2 SPAG5 SPATA33 SPDL1 SPMIP4 SPSB1 SRD5A3 SRPK1 SRRM4 SS18 SSR1 ST8SIA6 STEAP1 STEAP1B STEAP2 STIL STK39 STRIP2 SUDS3 SUZ12 SYNGR3 SYT12 TAPT1 TARP TBC1D1 TBC1D31 TBPL1 TDRD6 TEAD1 TEX15 TFAP4 THAP6 TICRR TIMCC TIPE1 TLCD3B TMCC3 TMED7 TMEM116 TMEM121B TMEM123 TMEM143 TMEM14B TMEM14C TMEM209 TMEM260 TMEM47 TMEM60 TMEM64 TMOD2 TMPO TMPRSS2 TMT1A TMTC1 TMX4 TNC TOP2A TP73 TRANK1 TRIM35 TRIP13 TRMT112 TSC22D3 TSKU TSLIG1 TTK TTL TUSC2 TXNDC16 TYMS UBE2C UBE2E3 UBE2T UCHL3 UHRF1 UNC5B USO1 USP28 USP31 USP7 VASH2 VCF2 WDHD1 WDR17 WDR76 XPOT XRCC2 YBX3 YTHDF3 ZBTB1 ZBTB10 ZBTB16 ZBTB41 ZDHHC5 ZGRF1 ZIC5 ZMIZ1 ZMYM1 ZNF217 ZNF318 ZNF326 ZNF473 ZNF480 ZNF492 ZNF519 ZNF704 ZNF718 ZNF789 ZNG1A ZRANB3 ZWINT
